Gene lists read by software from the paper's tables and supplementary files (Rummagene). Names were converted to human gene symbols, whatever the organism studied; row order is not kept.

Genes (11): ABCA1, ACE2, AKR1C1, CDIPT, CMPK1, FASN, MAOA, MPO, NEU1, NT5E, SLC5A1
Column: main.nxml--Target_Gene_Name
Caption: drugs having targets overlapped with the gene list utilized for gene knockout and having log**2**  Drug candidates targeting metabolic perturbations during transition 2SLC5A1FASNMPOACE2NEU1CDIPTMAOAABCA1CMPK1NT5EAKR1C1SLC25A4, SLC25A5, SLC25A6ADH1A, ADH1B, ADH1C, CAT

Paper: PMC10590820
